Paper: PMC10048047
Gene lists read by software from the paper's tables and supplementary files (Rummagene). Names were converted to human gene symbols, whatever the organism studied; row order is not kept.

Column: genes-14-00596.nxml--Gene_Symbol
Caption: marker genes extracted from the feature selection phase on Data1. Additionally, as shown in **Table 4**  List of 9 out of 20 overlapped genes between our top 20 ranked genes and pancreas gene sets (Data1)IFITM3IGFBP4IFITM2COL4A1SPARCIGFBP7VIMTM4SF1HLA-B
Genes (9): COL4A1 HLA-B IFITM3 IGFBP7 VIM IFITM2 TM4SF1 SPARC IGFBP4
